Paper: PMC3374041
Source: Rummagene, which extracts columns of genes from supplementary tables. Genes are given as human symbols even where the study used another organism, and not in the table's order.

Column: v1.xml-Table_3-Gene
Genes (15): ACE AGT CCR5 F2 F5 GNB3 ICAM1 IFNG IL10 IL2 IL6 ITGB3 MTHFR TGFB1 TNF
